Paper: PMC7263488
Source: Rummagene, which extracts columns of genes from supplementary tables. Genes are given as human symbols even where the study used another organism, and not in the table's order.

Column: media-2.xlsx-Supplementary_Table_2_txt-Name
Caption: This selection process resulted in 30 proteins nominated as significant drug targets (Figure 2B,C, **Supplementary Table 2**)  Supplementary Table 2. List of significantly predicted drug targets
Genes (30): MMP7, DHFR, TAF1, NR3C1, SPR, SERPINA6, CYP19A1, F2, MMP8, NMT1, SLC6A3, SRD5A1, GLUL, SPHK2, TACR1, IL6, NAALAD2, NCEH1, CHRM4, MTNR1A, GABRA1, GABRB2, MMP13, MTHFD2, MMP9, SLC22A3, SHBG, LTA4H, MMP1, NR1I2

Column: media-3.xlsx-Sheet1-Upstream_AR_Activators
Caption: (Supplementary Figure 8). A list of genes included in each module is provided in **Supplementary Table 3**  Supplementary Table 3. List of genes in “GO AR signaling”, “Upstream AR activators” and “AR target genes” expression modules
Genes (8): IL6R, TGFBR1, FGFR3, FGFR2, FGFR1, TNFRSF1A, EGFR, IGF1R

Column: media-3.xlsx-Sheet1-AR_Signaling
Genes (38): EP300, DAXX, DAB2, FKBP4, FOXH1, HDAC1, NKX3-1, NCOR1, SMARCA4, SIRT1, TCF21, AR, PIAS2, TRIM68, KDM3A, UBE3A, DNAJA1, RWDD1, ESR2, IGF1, NODAL, ARRB2, KDM5D, DDX17, ARID1A, SCGB2A2, SFRP1, ZBTB7A, DDX5, PARK7, RHOA, PHB1, HEYL, NCOR2, SAFB2, ZMIZ1, RNF14, RNF6

Column: media-3.xlsx-Sheet1-Common_AR_Target_Genes
Genes (34): TPD52, IDI1, IQGAP2, GATA2, FKBP5, DDC, MERTK, KRT8, ABCC4, DNAJB9, PIK3R3, ABHD2, MMP16, TMPRSS2, KLK3, PTPRM, KLK2, FN1, SORD, NDRG1, CDK8, ELL2, DHCR24, ODC1, CTBP1, LIFR, APPBP2, BCHE, DBI, HERC3, ALDH1A3, SGK1, SEC24D, BARD1
